Paper: PMC7890806
Gene lists read by software from the paper's tables and supplementary files (Rummagene). Names were converted to human gene symbols, whatever the organism studied; row order is not kept.

Column: 12935_2021_Article_1822.nxml--Gene
Caption: many proteins that regulate the process of drug resistance in OC;—for example, downregulation of **1**  Overview of Nrf2-interacting factors in cancer cell linesP62CD99ABCF2ATF2AKR1C1SIRT5SLC40A1HER1HER2/HER3ABCG2GPX4CBSCompoundsBrusatolAilanthoneAscorbic acidApigenin
Genes (10): ABCF2, ABCG2, AKR1C1, ATF2, CBS, CD99, EGFR, GPX4, SIRT5, SLC40A1
